Paper: PMC9258165
Source: Rummagene, which extracts columns of genes from supplementary tables. Genes are given as human symbols even where the study used another organism, and not in the table's order.

Column: 12967_2022_3511_MOESM2_ESM.xlsx-all_mut_rpn-Unnamed_7
Caption: by NGS, to identify genes more likely to be subject to sequence variations among 5**2**  Additional file 2: Table S2. TSO500 all variants
Genes (527): MYC, ACVR1, CDK12, FLT4, H3-4, ARID1B, SRSF2, PPP6C, CRKL, NEGR1, CASP8, KEL, CDKN2C, SDHA, PIK3CA, FGF2, FGF19, B2M, IRF4, ERCC3, EP300, ATRX, TET2, TRAF7, SOCS1, CTCF, PREX2, DNMT3B, RYBP, JAK2, SETD2, PIK3R1, ZNF217, PTPRD, COP1, DOT1L, MAP3K1, PHOX2B, FZD3, GNA11, PTPRT, CDKN1A, MYB, SETBP1, DHX8, EPHA7, BCL2L1, NOTCH2, SRC, HNF1A, TNFRSF11B, ERBB2, PRKDC, CCND3, NTRK2, EMSY, CSF1R, PIK3R2, PIK3C2B, PNRC1, NSD1, CCN6, RPS6KA4, CALR, CDKN2A, FYN, AXIN1, MDC1, FANCD2, GNAQ, GATA2, MED12, FGF4, CHD4, ABL1, CDH1, CHEK1, DNAJB1, BRD4, MEN1, STK11, DDR2, UBAC2, ERCC4, PALLD, TM9SF4, SNCAIP, MAP3K13, ERRFI1, SOX10, INPP4B, SH2B3, ALOX12B, HSD3B1, PPP2R2A, EPHA3, RASA1, H3C2, BCORL1, ZRSR2, TSHR, PMS1, PAX3, CSNK1A1, EGFL7, POLG, BARD1, ANKRD26, FGF10, DCUN1D1, BRAF, PTCH1, CHEK2, EIF4E, FANCC, ATR, BCL2, CUX1, BLM, DHX15, MAPK1, H3C4, MCL1, CYLD, PIK3C3, AURKA, ERG, TRDMT1, WT1, TSPAN31, RARA, BRIP1, EPHB1, RHOA, RPTOR, PAX7, NCOR1, PPP2R1A, ROS1, H3C8, FANCL, FGFR1, FLT3, IGF1R, RB1, RBFOX3, NOTCH3, STAG1, SMAD2, LRP1B, RAB31, PLXNC1, CD276, BBC3, BRCA1, SMC1A, DICER1, VEGFA, TFE3, ZBTB2, ERBB3, NAPRT, TP53, CARD11, PBRM1, DNMT1, MRE11, RECQL4, TP63, PDGFRA, IL7R, FGF1, PIM1, AMER1, MYCN, KEAP1, SMARCB1, YES1, BCOR, KLF4, KIT, FGF8, TSC2, REL, LZTR1, SMARCA4, FLT1, HSP90AA1, RAD50, TCF7L2, H3C1, SMAD3, H3C6, EED, SLC6A2, LAMP1, OBSL1, PDCD1LG2, ID3, SDHC, NBN, HSPA12A, STT3A, AKT3, SYNE1, NCOA3, PIK3C2G, FANCA, PIK3CD, AKT2, JUN, TOP2A, H1-2, ESR1, NKX3-1, E2F3, ZFHX3, FRS2, CDK4, SYK, FGF9, FGFR2, EWSR1, RIT1, BCL2L11, H3C12, FOXA1, GABRA2, ETV1, ZBTB7A, APC, FANCE, ANKRD11, SDHB, MAP2K4, ATP13A4, SLC7A8, LY9, SPEN, TAB2, TET1, STAT5A, LYN, CHD2, SLX4, FBXW7, MAX, NF2, MGA, FGF23, PPARG, QKI, RAD51C, JAK1, EPHA5, CUL3, MAP2K1, INHA, DAXX, DIS3, TTC6, MDM4, PTPN11, ETV4, CEBPA, IKZF1, SMC3, CREBBP, RAD51B, MALT1, GLI1, KLHL6, XIAP, FH, NRAS, NOTCH1, CD79A, NUP93, MAP3K4, ZNF2, GRIN2A, FLI1, ERBB4, SDHD, HGF, MACROD2, ERCC1, H3C3, CRLF2, EPCAM, BAP1, TAF1, PGR, BRCA2, FOXO1, RANBP2, FGF5, PRKN, ICOSLG, LATS1, RNF43, BMPR1A, PDCD1, GID4, POLE, FGF3, KIF5B, KRAS, YAP1, RAP1GAP2, ARAF, GRM3, CTNNB1, PDGFRB, EZH2, LINGO2, MDM2, BTK, RAB35, BCR, LATS2, ETV5, ERCC2, HOXB13, SUFU, TMPRSS2, GATA3, H2BC3, PIK3CB, CDK6, CDKN2B, NF1, RAD52, HIVEP1, PLK2, RUNX1, PDK1, FAT1, SLIT2, PALB2, ADGRA2, ARID1A, FANCI, CCND1, NRG1, BCL6, SUZ12, KAT6A, TCF3, BIRC3, IRS1, EIF4A2, AXL, PPM1D, STAT3, FANCF, TGFBR2, P3H3, GABRA6, IDH1, TST, H3-5, MST1R, FAM135B, IFNGR1, MAP4K3, RUNX1T1, GREM1, CBL, NTRK1, AKT1, ABL2, POLR1G, PLCG2, STK40, STAT4, MITF, PRSS8, GEN1, PIK3CG, NUTM1, XPO1, H4C2, NAB2, VHL, KDR, SPTA1, FLCN, EML4, PAX5, CIC, TFRC, ASXL2, MLLT3, IDH2, ARID5B, KMT2A, DLGAP2, CERKL, ABRAXAS1, SOX17, VTCN1, MYOD1, NOTCH4, INSR, FGFR4, FAS, RAD21, INHBA, CD79B, TMEM127, PTPRS, SPOCK1, PRKCI, MST1, FGF6, MAP3K14, ALK, XRCC2, AR, WNK1, NKX2-1, RBM10, MAP2K2, MET, PAK1, STYX, IKBKE, TSC1, CTNNA1, KDM5C, TNFRSF14, CDKN1B, CD74, MAGI2, PAX8, EGFR, KDM6A, ARFRP1, MPL, PRKAR1A, PTEN, GATA6, MUTYH, GATA1, TENT5C, CTLA4, CDC73, CSF3R, TGFBR1, CCNE1, H3C11, POLD1, SOX2, LETM1, SMARCD1, ACVR1B, MYCL, MUC19, RET, MSH3, GPS2, MLH1, FGFR3, CXCR4, GNAS, RPS6KB2, TERT, TOP1, JAK3, IRS2, TRAF2, MSH6, SHQ1, CD274, SF3B1, SSBP3, TNFAIP3, RAD51D, PAK5, DDX41, MARCHF9, H3C10, SMO, CBFB, TBX3, AURKB, KDM5A, ETV6, NTRK3, RAD54L, LMO1, FANCG, FUBP1, HRAS, BCL10, RAF1, IRF2, ADAMTS2, GATA4, RICTOR, ASXL1, GNA13, FECH, NFKBIA, ATM, FGF14, SMAD4, PMAIP1, KMT2B, CCND2, MTOR, SOX9, FOXL2, INPP4A, DNMT3A, STAT5B, ETS1, AXIN2, PARP1, RPS6KB1, HNRNPK, PMS2, PRDM1, ARID2, MSH2, ABCB11

Column: 12967_2022_3511_MOESM8_ESM.xlsx-Foglio1-Unnamed_1
Caption: available; the same tissues underwent multi omics analyses previously. This allowed the identification of 1**8**  Additional file 8: Table S6. Targets of miRNAs selected for validation
Genes (126): DCP2, EXPH5, NME6, DCAF7, EIF4EBP2, HNRNPF, L2HGDH, LMBR1, GNAS, EBF1, SMAD2, PAN3, ETNK1, CMKLR1, PDE4D, PHACTR4, CSRNP3, RLIM, DNM1L, ZNF652, HEXIM1, CREB1, NFAT5, ZFP14, PIAS2, CREBL2, PAK3, UBE2G1, DDAH1, GFRA1, STK4, KSR2, DCTN5, ZNF217, NACC1, GIGYF1, ZDHHC9, VPS53, TNS1, IRGQ, STOX2, NEDD9, VMA21, UBN2, WWTR1, HMGCS1, GNAI3, IRF2, GSE1, MDM2, TRAF3, CAMK4, WAC, MRPL35, TMEM134, SYNJ2BP, ZFYVE16, PRKCA, VEGFA, LRP10, ATCAY, RAB3IP, ADIPOR2, TRPS1, MFSD6, PANK3, SON, GID4, RPS6KA5, TWF1, NR3C1, LTBP2, RECK, MMP14, NR2F2, UQCRB, ARK2N, ZHX3, TP53, GOSR1, ZNF207, GRB10, EPHB2, RREB1, TLE3, RNF4, JMY, RALGPS2, ERP44, HIPK2, UBTD2, H3-3B, SOD2, PAK4, ARF6, ZBTB37, SP1, GATAD2B, MEF2D, FAXC, PTBP3, IRS1, B3GALNT1, IP6K2, NMNAT1, SLC43A2, EXO5, RNLS, EGR2, SLC10A7, TCEA2, RORA, RDH10, FNDC3A, ATP2B4, SATB1, PPP2R2A, ESR1, CORO2A, MDM4, NFIA, ST6GAL1, PLEKHM3, PATZ1, TSHZ2, LPP

Column: 12967_2022_Article_3511.nxml--Gene
Caption: general presented multiple deletions/duplications and several mosaicisms, with chromosomes 5, 6, 7, 11, 18, **2**  Gene amplificationsRPS6KB1EGFRBRAFALKERBB2FGF1FGFR1CCND3CDK4ERCC2FGF10FGF7KITPDGFRARAF1ERCC1FGF2LAMP1METPDGFRBPIK3CAARBRCA2CCND1CDK6ERBB3FGF19FGF23FGF3FGF4FGFR2FGFR4JAK2KRASMDM2MDM4MYCMYCLRICTORTFRC
Genes (40): JAK2, CDK6, ERCC1, FGF2, EGFR, KIT, CDK4, RICTOR, FGF10, KRAS, CCND3, FGFR2, TFRC, LAMP1, PDGFRA, MDM4, PIK3CA, FGF1, FGFR1, BRAF, BRCA2, FGF4, MYC, CCND1, PDGFRB, FGF23, ERCC2, MYCL, ALK, RPS6KB1, FGF7, AR, FGF19, RAF1, MET, MDM2, ERBB3, FGFR4, ERBB2, FGF3
